Gene lists read by software from the paper's tables and supplementary files (Rummagene). Names were converted to human gene symbols, whatever the organism studied; row order is not kept.

Genes (9): CD4, IL10, IL6, MUC2, MYD88, TJP1, TLR2, TLR4, TLR9
Column: fvets-09-890585.nxml--Unnamed_0
Caption: As shown in **Table 3**  Comparison of jejunal mucosal immunity related indices of growing TP and DLY pigsIL-6CD3+CD4+IL-10TLR2TLR4TLR9MYD88MUC2ZO-1IL-1β

Paper: PMC9085446
